Paper: PMC5053416
Source: Rummagene, which extracts columns of genes from supplementary tables. Genes are given as human symbols even where the study used another organism, and not in the table's order.

Column: pgen.1006308.s014.doc-0-Gene
Caption: previously[8]. The primers used for the amplification of the indicated genes were listed in S1–**S3**  Primers for qRT-PCR analysis of glucose metabolism and insulin sensitivity-related mouse genes expression.(DOC)  Click here for additional data file
Genes (10): PTEN SLC2A2 PDK4 SOCS3 SOCS1 ATF4 SLC2A1 PKM HDAC4 SLC2A4

Column: pgen.1006308.s013.doc-0-Gene
Caption: Primers for qRT-PCR analysis of insulin sensitivity-related human genes expression.(DOC)  Click here for additional data file
Genes (5): SOCS3 SOCS1 PTEN PDK4 HDAC4

Column: pgen.1006308.s016.doc-0-Human
Caption: sensitivity and glucose metabolism. The putative or verified miR-155 target genes are summarized in **S5 Table**  The verified or putative miR-155 target genes implicated in insulin signaling, glucose metabolism and diabetes.(DOC)  Click here for additional data file
Genes (86): STXBP5L PLD5 HNRNPA3 SOX1 MEIS1 ARID2 RHEB MYB AGTR1 SPI1 TM6SF1 SMAD1 LDOC1 FOXO3 MLH1 ZNF236 ELOC STX16 BCORL1 MSH2 CSNK1G2 MSH6 H3-3A INPP5D LPAR6 CEBPB SKI MTREX ZMYM2 DET1 BACH1 TLE4 GDF6 ILF3 IFNGR1 RREB1 RHOA CCN1 IRAK3 DYNC1I1 KAT2A MECP2 FADD APC RIPK1 MATR3 CARD11 KRAS EDN1 SMAD5 AAK1 NOVA1 JADE1 RUNX2 ZIC3 IKBKE NFATC2IP TTL MAFB FGF7 NDFIP1 TP53INP1 SEPTIN11 TOMM20 JARID2 DHX40 CHD9 SOCS1 ASTN2 CES3 HIVEP2 TERF1 MEF2A PAM SEC14L5 AICDA USP14 ZNF652 PELI1 ETS1 G3BP2 TSHZ3 SMAD2 HDAC4 TAB2 MYO10

Column: pgen.1006308.s016.doc-0-Human_1; pgen.1006308.s016.doc-0-Mouse
Genes (82): ILF3 TSHZ3 CES3 JARID2 MECP2 STXBP5L G3BP2 MEF2A CCN1 AAK1 SKI CEBPB TOMM20 HIVEP2 ZNF652 RHOA DYNC1I1 EDN1 CARD11 INPP5D NDFIP1 ELOC AICDA LDOC1 SMAD2 MATR3 BACH1 KRAS MEIS1 RIPK1 MYO10 RUNX2 DET1 APC TM6SF1 PLD5 SOX1 IFNGR1 GDF6 ASTN2 RREB1 NFATC2IP JADE1 STX16 ETS1 TTL ZIC3 SMAD5 TLE4 MTREX SPI1 FADD NOVA1 RHEB MSH2 HNRNPA3 TAB2 PAM MAFB MYB MSH6 USP14 CHD9 FOXO3 CSNK1G2 LPAR6 PELI1 DHX40 ARID2 FGF7 SEPTIN11 TERF1 IKBKE IRAK3 SMAD1 AGTR1 MLH1 BCORL1 TP53INP1 SOCS1 HDAC4 SEC14L5
